Source: Rummagene, which extracts columns of genes from supplementary tables. Genes are given as human symbols even where the study used another organism, and not in the table's order.

Genes (884): STAT5A, YLPM1, ZDHHC14, SKAP2, INHBA, PEX5L, ALAS1, RASL11B, HSPD1, GNRHR, ATP6V0A1, FBXL20, ZNF827, DPP10, SP1, TRMT11, GPR158, SGSM1, CNBD2, PDE1C, DCT, BACH2, SIK3, KRTAP15-1, PPP1R9A, ORC5, CYFIP2, RNASE10, HECTD1, RORA, DHX8, CA1, ERI3, SHFL, PITX2, SEMA5A, FRMD4A, MYO10, NEDD4, RASSF9, CRELD2, SART3, B4GALNT2, ERC2, NOP10, IL1RAP, TMDD1, PARP8, ADARB2, FAM181A, RTCA, COL4A6, CTXND1, BRINP1, FYB1, MEST, PPM1H, AGAP1, GZMK, SIPA1L2, TMCO1, DENND11, BNIP5, SEC11A, CD53, CYP1A2, FOXI1, DLX5, JAZF1, TEK, FAM3D, TMEM26, RAP1GDS1, ST8SIA1, RYR3, APOE, GRHL2, METTL24, HTR7, EMC8, LGR5, GTSF1, NETO1, CNNM2, UBN2, HARBI1, ENKD1, CRACR2A, SRGAP1, ARHGAP42, TRERF1, KIAA1671, ZNHIT3, FTO, TAS2R40, ADAMTS16, RTF1, SUGT1, IZUMO1, FGD5, LIPT2, GPR160, APH1B, LARP4B, RALGPS1, LRFN1, TMTC2, CNOT6, RNF150, CPNE5, TTC21B, NLRC4, DPYD, TPR, ATPAF2, TBC1D16, GAL3ST2, STIM2, ART4, LRRC7, C12orf60, HOXC9, CDV3, CCNB1IP1, PCNX2, SACK1B, RUNX1T1, ATP4A, ERMAP, DNAAF11, ELOVL2, ORAI1, PLP1, TCF15, BTD, ADAMTS20, DTWD2, NAIF1, RSAD2, REV3L, RGS17, UTP3, RGMB, FGF21, MSL1, DOCK10, PDS5A, DAB1, SPOCK1, PHF20, ATP5MC2, ARID4B, FIG4, NOAZFP, DNAH11, ATG10, CDH23, SLC4A4, CCK, NPNT, ARFGEF2, DCAF12L2, CLOCK, TCIRG1, DYNC1I2, LSM2, ABCC12, MTMR2, RUFY3, CWH43, CA11, USP38, IBTK, NFIL3, INTU, MMP20, SLC4A7, PLAGL1, TBX15, SESN1, LSM14B, TMC3, GIGYF2, HECW2, CACNA1D, DGKI, RWDD1, NIBAN1, SCAND1, OSBPL11, TTLL5, RNF216, TRRAP, LOXL4, GABRB2, ANTXR1, GK5, ECRG4, MTG2, DNAAF9, SIPA1L3, FUT1, IQCM, GNA15, ARIH1, MYO19, MYO7B, PEX7, CCDC81, MDGA1, HSD17B4, BDKRB2, PARM1, TRIM4, UGT2A3, SPEF2, SEZ6, KYAT3, CLINT1, FOXJ2, ZC3HAV1, SLC35F1, TRMT6, SH3BP4, JUP, CALCOCO1, ABCA13, KLF11, FHOD3, STX12, SYNE3, ZNF385D, SLC66A3, ATG4B, PRKAR2B, RASIP1, TNS3, MFN1, KCNQ3, KCNN4, HOXC8, PARP12, STAT3, MESD, TRPS1, PARD3, TRIP11, NUTM1, CPXM2, COL4A4, PRR5L, PPP1R8, GAPDHS, CPM, SVEP1, SLC9B2, FNDC1, PDE8A, C16orf89, ADGRB3, PCYT1B, ITGA8, CCDC60, FLNB, NR1D1, KIF21A, GRIK3, SCN11A, PEX1, ANK3, PYCR1, LTBP1, OOEP, SLC10A7, DDO, CNMD, TMTC3, QKI, PACC1, MOSPD1, VWA7, GJB4, ZNF157, TCTA, UGGT1, QRFPR, MAFG, KEL, HSPA14, PDCD1LG2, NEURL1, SIRT1, SLC7A11, ETNK1, PARP2, TRDMT1, ADD3, SEMA3C, EPHB1, CRPPA, PDGFD, ME3, PHF19, PRICKLE2, VSNL1, GABRA4, HYDIN, SCML4, SLC25A12, FAH, SCN8A, COL13A1, PDSS2, KRT20, ACD, DISC1, TIAM2, ASCC3, ELP4, EEFSEC, CLVS1, PDCL2, AGBL1, RTF2, SH2D6, AVL9, PPP2R5A, VPS13C, TRAPPC9, H2AZ2, KIF7, CPED1, CNTNAP5, FUT8, SLC2A13, FBXO36, ZNF407, MPPED2, SBSN, DDX39B, FIBCD1, TNFSF11, RAVER2, WARS1, MYADML2, STRA8, DRC3, LONP2, NAAA, ZNF277, TMEM185B, PLXNA2, HAT1, WDR4, KCTD1, UBE2I, MORN3, CEP57L1, TUBGCP2, D2HGDH, ZNF691, HIF1A, STARD5, UBASH3B, EPHB2, RAPGEF4, BCKDHB, SCP2, SCNN1G, MAST4, ASNS, TWF2, NTNG1, DUS3L, COQ10B, TRIM9, ATP10B, ZNF106, CALN1, CNTN4, RPGRIP1, TFB1M, BMPER, DCDC1, PAX3, YPEL2, FRY, MBD3, NCKAP5L, KRT8, COL11A2, RILPL2, R3HCC1L, GCK, C11orf71, MTPN, RGS7BP, ACIN1, NCSTN, PXK, CLGN, IRF2, NOP14, MATN1, TGFBR2, SUGCT, ABCC11, DYNC1LI2, DPY19L3, TICRR, SNX13, ZMAT4, RALB, BICC1, GNAQ, HTRA3, ABTB2, NCAPG, RPF1, SULT1C3, HDC, EIF3M, EDRF1, HSPA1L, CTNNA3, CLDN20, GPHN, SCN3B, TOMM40, GRM1, STXBP1, SLC39A8, PLEKHS1, MYO3A, ADAMTS19, CHKA, LCA5, PHLDB1, DBP, HDAC2, ADGRL4, PRKCQ, TP63, NAXE, RIPOR1, TRIO, SYCP2L, PALM2AKAP2, STK4, MEIS2, TACR3, PSMC5, ASB2, UBA6, GOLPH3, PRKD1, DNAH3, BBOX1, ABLIM1, SMC2, CNTN1, CDH24, RDX, STAC2, COX4I1, SRRM5, PKHD1, UTRN, CEP112, SPACA4, GNAT3, TNKS, PHKB, LYRM1, SMG9, HIPK3, UHRF2, SLC44A1, BEND4, ITGAV, DLC1, FAM53B, PGM2L1, PNPLA1, AGPS, ALG12, NR2C1, TEC, KCNK1, MTUS1, SLC22A5, SAXO6, CCDC171, SUSD1, RRH, CPT2, ATG5, SACK1E, WDR59, KDM4C, ARHGAP23, PPARD, DEUP1, GPR180, KIAA1549L, XYLT1, TMEM33, CDH6, PCSK5, DYNC1H1, NBEA, THAP4, DCUN1D4, TRPM3, GPC5, LRBA, MAP3K19, FOCAD, TANGO6, TECRL, CAMK1G, ANKRD33B, ADGRL3, GRAMD1B, DPF3, FREM1, MACIR, FGFR2, OR4K13, CENPC, CASP2, P2RX7, CDCP1, DSCAM, SOX6, SMIM33, CD79B, COL4A3, PXT1, VPS41, ROCK2, GPR26, ZNF248, NIN, GABRG1, C5orf22, KSR2, MTUS2, ZFYVE16, GPATCH4, DDI1, SLC1A2, PLD5, RASD1, CREB3L2, SCFD2, LARS2, SBF2, BTBD6, GAR1, AK9, AMHR2, ZFPM2, FGD6, NECTIN1, ARHGAP10, SYNDIG1, CDK19, TBXAS1, RFC4, ESR1, SLC28A1, ATP11A, NSMCE2, PDIA5, LAPTM5, APPL1, KLHL29, NFKBIA, OR2I1, BNC2, ENSA, RSU1, RBM48, GOLIM4, TLR9, AP1G1, TTPA, SRCIN1, GDI2, PARD6A, NUP107, CCDC40, MCCD1, CNGB3, NAP1L5, STAP1, ALLC, CADPS2, PRUNE2, CATSPERD, HSD11B1L, ING5, VTI1A, ENTREP1, ENAM, PREP, FNIP1, PHF12, RXRB, EXT1, EPS8, RAPGEF2, DGKB, TMEM131L, PGC, RMND5A, FAXDC2, MBTPS1, APP, RPL18, FTSJ3, GASK1A, CAPN3, PROX2, AHCYL2, NME7, MANBA, RHOBTB1, CDH13, MYH7B, CAT, LAMP2, PDGFC, CEP290, CDS1, MICOS13, CELSR1, NOL4L, LRFN2, BRF1, MBD5, VPS8, TPK1, SLC12A6, SUV39H2, ATP6V0A4, TRIM26, RBPJ, CHRD, ACVR2A, PLXNC1, SHTN1, PID1, MSANTD2, DCAKD, LARP1, KCNS3, CEP83, NTNG2, ST8SIA6, PLIN1, NCALD, EFTUD2, SMAP2, CLSTN2, ABTB3, DTHD1, DBX2, HPGDS, TNRC18, MSH3, RCAN2, RAB3GAP1, ANKRD17, FMN1, PURB, CCDC170, TFAP2C, TPM1, HHLA1, FRAS1, ATP11C, TNFSF18, RAPGEF5, POLE, STAC, AKR1D1, C3orf70, NPEPPS, WLS, TGDS, LRIT3, SPON1, TRIB2, LRGUK, KIF25, SPATA45, FSCN1, LYST, DOCK2, CCN2, CASC3, LIMCH1, PHACTR1, PFKP, RNF121, XKR7, STING1, MSRB3, PIM1, AP2A2, PHC3, CNTRL, ATRNL1, TSHR, KIF6, SELP, AGO2, WT1, FMNL2, MSH2, TEP1, CAAP1, MEGF9, GRIN2B, TBC1D19, SEC24B, PLXDC1, TECPR2, ANGPTL6, LRRC49, CDC50A, TUBGCP5, GLIS3, TRIM24, CDH7, PXMP2, SMC6, ACBD3, DNAH8, ADAMTS3, F13A1, ZMAT3, C16orf86, CNTN5, CSMD2, ST3GAL2, CTCF, COPA, ADAMTS5, WDR25, SUSD4, ART3, CDC40, GFOD2, SMARCD2, DBT, ATF1, MRRF, LPCAT4, SETD7, TTC23L, KCNJ13, SNTG2, MED9, DDX19A, MAGI2, ADAMTS18, SEMA6B, TMEM117, GAPVD1, ANXA3, VEZT, ITGAL, CIT, NUP43, METTL15, MYO7A, PCM1, ACP3, STPG2, IMMP1L, TMEM147, PSMA7, RUVBL1, ASB14, TPH2, SLC30A6, RTN4IP1, TACC2, EPHA5, DIAPH2, BTBD8, SPHK2, ATR, SH3D19, SS18L1, ATG13, SCAF8, PRIM2, SLC16A10, POGK, VWA8, EFNA5, PRR16, ASB5, CDC42SE2, SMARCA2, CARMIL2, DYNC2H1, PSMB2, AQP1, FGF12, JAK2, CDH18, UBR1, SUCLG2, ZNF576, SNAPC1, HACE1, TADA1, GRID2, SYNPR, IQGAP3, ADAMTS17, CFAP157, DPYS, ARID5B, CERS3, LHX5, GNA11, NCAPG2, HINT3, KRT12, DTYMK, FRS3, SIRT7, PITPNB, GID4, PM20D1, C2orf76, BCAP29, HERC4, FGF20, KCNQ5, TEAD1, QTMAN, DAPK2, PPM1E, PLCB1, TMEM139, GRK4, ZNF511, YIPF4, KANK1, ARMC12, MOXD1, OR12D3, LHPP, PLA2G4A, TTLL11, SHC4, MAP3K5, LONP1, SYNE1, CASS4, OSTM1, IQGAP2, ISCU, MGST2, CNBD1, AMTN, PDE9A, EPB41, UNC13C, IGSF11, LURAP1L, GRIK2, GRM7, STARD3NL, ATOH8, PRDM1, TRIM37
Column: Data_Sheet_1.xlsx-Table_S11-Unnamed_1

Genes (931): VPS41, TGFBR2, CCDC81, NUP43, RECK, CDV3, MGAT4A, MED13, SNX13, ATP11A, FAM3D, LRP6, ATF7IP, NFKBIA, SHFL, VPS8, SHISA4, KCNJ13, VAV3, KRT12, GRAMD2B, CLDN20, SYCP2L, BBOX1, SUMF1, TRANK1, PRKAR2B, RSBN1, STPG2, ENPEP, NPNT, AGK, SLC39A8, DCTN5, GRWD1, DPYD, MYO3A, PITPNB, MYO1H, SMYD1, STAC, HSPB8, NCOA5, FGF21, SCML4, ARHGAP42, ITGA8, ASCC3, AGPS, CA11, STARD3NL, ART3, CDH6, DEUP1, VRK3, BARX1, SH2D4A, ACBD3, CAPZA3, AQP6, ENKD1, VPS13C, ORC5, RDX, ARHGAP31, CTCF, DUS3L, PITRM1, DNAAF11, MED9, DYNC2H1, ASPN, EPS8, SNRNP40, PEX1, IQCM, PCDHB1, BEND4, ALDH7A1, ABLIM1, MYO19, PCSK5, RNASE10, RYR2, CIT, TRIM37, NEU2, RILPL2, HYDIN, ANKRD40, BLOC1S4, NT5DC4, PHF12, GNAQ, CCDC40, LAPTM5, CSMD2, GPR180, TPR, HSD17B4, ATG10, SEMA5A, OPCML, DGKI, CLGN, WNT9B, DTYMK, COL5A2, LRIG3, ZNF407, PLCH1, KSR2, NCAPG2, BCAP29, MSANTD2, ARHGAP10, GRHL2, ABCC12, SEZ6L, IPO9, YLPM1, SCEL, LTBP1, PTPN12, DPY19L3, TRIM26, KHDRBS2, KCNS3, STRA8, NR2C1, SMG9, CLOCK, CRPPA, APBB1IP, AK9, TMEM184C, TMEM117, DCP2, VSNL1, PPM1H, NKAIN1, MATN1, JUP, PRDM1, HDC, SLC9B2, DPP10, MMP11, ZP4, SIRT7, RHOBTB1, BRINP1, MTUS2, PFKP, ANTXR1, SYNE3, GJB4, CSMD3, SCNN1G, SHTN1, MYADML2, NTNG2, RASD1, ADAMTS17, RALGPS1, PLXNA2, DPYS, STAB2, PLA2G4A, ME3, TEC, TCTA, RBBP8NL, EPB41, MACIR, DDI1, UBXN8, SRRM5, MPPED2, FRY, PLIN1, RASIP1, RBM25, COL4A4, CCDC60, GABRA4, CFAP61, UTP3, TBC1D19, HMCN1, DDX39B, RASSF9, MMAB, TNK1, P2RX7, PUM1, NRK, ATPAF2, COL11A2, METTL24, CA1, UNC5C, TRMT6, SEC24B, CNOT6, TGDS, ING5, KYAT3, CASS4, IGSF11, DHX8, STPG1, MTUS1, AP1G1, RTF2, ASB2, PGC, RYR3, SUSD1, TNS2, EPHB1, KCNK1, GRM1, CALN1, M1AP, COQ10B, PAX3, IRX6, OR4K13, TP63, EPCIP, ITGB1BP1, CDH18, QKI, KNG1, EDRF1, KCNN4, WDR37, LARP1, FAM184B, DLX5, CREB3L2, IDO2, MCC, MRRF, GPR160, SHC4, TPM1, ATOH8, UGGT1, C16orf86, CD226, STX12, SH2D6, DYNC1LI2, OSTM1, PLAGL1, PREP, ATP5MC2, SCAF8, KCNQ5, FAM181A, PRMT7, NOTCH2, TBC1D1, TMEM131L, ATP2B1, CLHC1, LCA5, ZC3HAV1, BCAN, CNTN5, SUSD4, BTBD6, RPL18, GOLPH3, TMEM139, PHF20, ITGA3, KCTD10, ADGRD1, PARD3, LRRC36, C12orf60, WT1, TRIO, GKN1, AGBL1, GRIK2, YIPF4, RBBP6, MLLT1, ECM2, ATP4A, PIGK, FBH1, STIM2, NIN, SLC4A4, NAIF1, MORN3, ANO10, SEMA6B, CADM2, FANCL, GRIN2B, GJA5, C5orf22, NSMCE2, HEXA, THAP4, ANKS1A, PARD6A, RGS7BP, CASP2, DBP, ATR, CARMIL2, MBD3, TICRR, ARMC9, EML6, TECRL, MTMR2, NHP2, SPATA17, PHF19, SULT1C3, TTC29, MEST, BICC1, GAPDHS, TPK1, RWDD1, NCAPG, DBX2, CYTH2, ADAMTS5, LRBA, VRK2, SACS, LSM8, ECRG4, LRRC49, CLIC5, BORCS5, TMTC3, LRRC72, DOCK1, BCKDHB, TM9SF3, GRHL3, SLC16A10, ATP6V0A1, HOXC8, PDS5A, PIWIL4, SGSM1, DENND11, EIF3M, IFNLR1, TCF15, LGR5, MAGI2, PGM2L1, CDCP1, PLP1, FRS3, HSPA14, PDCL2, SCG5, ARIH1, KLHL29, NAP1L5, TBC1D16, PRR5L, HIBCH, PARP12, COX4I1, SCN11A, DOCK10, FLT4, TMEM26, LRGUK, CEP112, MYO7B, OR6B1, TNIK, EMP2, NAA15, ST3GAL2, PCDH18, RNF150, CEP57L1, ADAMTS16, IBTK, KRT8, RTN4IP1, C2orf76, TSHR, AOAH, TNRC18, CYFIP2, ENPP2, ABCA4, LEPR, CREM, STAT5A, ROCK2, CPED1, FGD6, BRF1, TARS2, UNC13C, BTD, MBNL2, EMC8, SYNDIG1, AGXT, TIAM2, USH2A, GPATCH4, DCDC1, AQP1, GPR158, CDC50A, CCDC62, CSRP1, HIPK3, LARS2, SESN1, CDC40, KIAA1549L, ANK3, ATG4B, SPG21, PYROXD1, HPGDS, MSRB3, STAT3, CACNA1D, GPC5, HDAC2, TPH2, FUT1, FNDC1, TMEM100, BPGM, FABP1, NUP107, LONP2, PURB, SCN8A, KIRREL1, SMARCA5, VTI1A, FARP2, VWA8, FOLH1, FBXL20, TMEM95, DCUN1D4, HRG, EDIL3, HOXD3, TEX15, SIK2, KLF11, ECM1, PDE8A, STAC2, FHOD3, MGST2, PEX14, AQP5, ELP4, ABCC9, CDK19, TMEM185B, MEGF9, ZDHHC1, UBA6, CELSR2, SART3, TTC23L, RIPOR1, IL1B, OTUD7A, ADAM22, PRKD1, NIBAN1, ANXA4, ZNF277, BFAR, FLNB, PITX2, SKAP1, UBE3B, ESR1, CPT2, WDR59, TMCO1, SUV39H2, DYNC1H1, TECPR2, KIAA1671, TNS3, POU6F2, TCOF1, ACIN1, SLC25A12, PCNX2, PPP1R9A, POLE, GLIS3, GTSF1, DTWD2, RASGRP3, RBPJ, MAFG, RAB3GAP1, TEX26, SIPA1L3, PID1, KRTAP15-1, SPACA4, ABTB3, CRELD2, ARHGEF11, FGF20, COPA, PRMT9, MINAR1, NTNG1, FMN1, SH3BP4, CCDC171, CERS3, DOK6, FAM3C, MAL2, RPF1, TMEM147, POGK, RORA, FTO, PM20D1, LARP4B, GRM7, ADAMTS18, MNAT1, ATG5, AGAP1, KEL, NIPAL3, CENPC, PPP1R8, CADPS2, F13A1, TEK, TPBG, CAT, SIPA1L2, CABLES2, ZNHIT3, TRPM3, DDO, CAMK1G, SRCIN1, SLAIN1, PKHD1, FRMD4A, TBX15, UBASH3B, GATB, ATP10B, TMEM220, HOXD4, PAK5, PHTF1, PCYT1B, EIF4B, IL17RE, PRICKLE2, HSPD1, ANGPTL6, RPGRIP1, PDIA5, SLC7A11, FABP2, NYAP2, ABCC11, SPOCK1, RSU1, PROX2, CASC3, LRRC8C, CNMD, GCK, INHBA, DPF3, HOXD8, NOAZFP, SLC7A6OS, CHRD, SEMA3C, DGKB, PLBD1, KIAA1328, ATXN2, KCNN3, GDI2, ST8SIA6, RFC4, LURAP1L, ABTB2, WARS1, ASAP2, GPR19, EHHADH, TANGO6, TFB1M, RMND5A, MSL1, RTCA, ART4, DNAH11, MYH7B, NAXE, ESRRG, BANK1, XYLT1, SVEP1, WDR11, DAB1, USP38, NOP14, SACK1E, DBT, TRPS1, HSD17B12, PYCR1, NETO1, ADARB2, ADAMTS20, LONP1, HLA-DOA, HACE1, RPRD2, CALCOCO1, RXRB, KRT20, FER1L6, RBM48, ANKRD17, FOXO3, DLC1, SLC66A3, RORC, PTPRD, MAK, PLS3, IZUMO1, FTSJ3, UBA2, FBXW7, TMPRSS15, KIF7, GAL3ST2, CCNB1IP1, GPR179, JAGN1, ZFP3, MAP3K21, AHCYL2, SPHK1, MYO10, STAP1, KANK1, SMC6, HTRA3, ERI3, MRPL45, SOX6, DISC1, KHDC4, CNNM2, RAP1GDS1, NCALD, CEP290, ITGAL, PXMP2, WDR25, LMO7, GRIK3, INPP5D, RNF121, CEP83, PRKCQ, SMIM33, SBSN, TMDD1, UBN2, EXT1, NAAA, DOCK9, ADGRL4, PLEKHS1, GPR149, CCT8L2, CA8, ARID5B, SPEF2, PRIM2, DCT, FOXJ2, TMTC1, CCBE1, KIZ, NME7, MYO9A, DRC3, HAT1, AP2A2, SMARCB1, LIMCH1, GIGYF2, ELOVL2, ORAI1, ERC2, MMP16, ZNF175, RPS21, ADGRB3, ZMAT3, RASA1, MAP3K4, STXBP1, SLC12A5, HECW2, LUC7L3, RTP1, C11orf71, SMARCD2, RAPGEF5, RUFY3, H2AZ2, PDSS2, LHX5, RUNX1T1, ADAMTS3, TRPM6, PRR16, AATF, ACOT7, APOE, AMTN, UBE2I, CDH24, FRAS1, SIX4, CCSER1, D2HGDH, VEZT, ATG13, MANBA, PIK3AP1, IGF2BP1, PSMC5, ISCU, PHKB, NCSTN, CFTR, PGGT1B, CDS1, LRRC71, STXBP6, TMEM14C, CDH13, CATSPERD, UGT2A3, TNFSF11, PLK1, PCM1, SAXO6, KALRN, TOMM40, MBD5, STING1, TRDMT1, TMPRSS11A, OR2I1, PXT1, ZDHHC14, COL9A1, RAP2A, ENSA, BLM, ACD, CD79B, PGM5, PIP5K1B, B4GALNT2, BRAF, KCTD1, DDX19A, SUGT1, KCNJ14, FIG4, GRID2, CENPP, B3GLCT, CCL2, CNBD2, TNKS, NEDD4, FAXDC2, RASGEF1B, PARM1, PARP2, GABRB2, GMPS, COX10, IDI1, FSHR, PLSCR3, RIT1, ANKRD33B, ATRNL1, SEZ6, ENTREP1, UBE2O, EMCN, TRAPPC9, OR12D3, PLD5, CTNNA3, CLINT1, ALG12, SLC10A5, COL4A3, SLITRK6, CPM, HOXC9, CFAP157, CES4A, SYNPR, SRGAP1, PAXBP1, SRBD1, PRUNE2, NPEPPS, ELMO1, TEP1, NXPE4, LMX1A, MSH2, ZNF438, NLGN2, TPPP3, CATSPERT, ABHD17B, TTLL11, CPQ, CCNH, ZNF248, DRAXIN, NR1D1, PHC3, BRD2, KIF6, TTC39B, MSH3, RSPO3, NES, PPP3CA, MCCD1, NLK, SELP, SPHK2, IL17RC, ROBO2, TACC2, GNAT3, PSMA7, IQGAP3, EFTUD2, ARHGAP23, ZNF576, GFOD2, FOCAD, SCAND1, GABRG1, FREM3, CNTN4, GID4, GCLC, PDGFD, PLCB1, TBXAS1, C3orf70, CYP1A2, RALB, GASK1A, TAFA2, MESD, HARBI1, ATF1, REV3L, WNT2, ZNF608, RBM26, TADA1, GRK4, IL1RAP, FYB1, PDGFC, SETD7, CTDP1, TRPM8, MTPN, MEGF10, AGO2, TRIM9, IMMP1L, PLA2G10, TENM1, TRERF1, BDKRB2, LSM14B, PLXNC1
Column: Data_Sheet_1.xlsx-Table_S12-Unnamed_1

Genes (888): P3H1, EIF4B, FGF20, SGCD, CNTN1, KCNQ5, SAXO6, TMC3, ETNK1, EPHB1, DCAF12L2, PIWIL4, ANKRD17, ISCU, CRELD2, IQGAP3, SEL1L3, PTPN12, LRRC7, HSPA14, RGMB, TSEN15, DAPK2, TNKS, MANBA, RALGPS1, NELL2, RASSF9, ZNHIT3, NTNG2, CYP1A2, B4GALNT2, OSTM1, NETO1, APBB1IP, FGF21, ELMO1, GALNT18, PKHD1, TNFSF18, ERI3, ZNF385D, SULT1C3, CARD10, RFC4, RSBN1, ST8SIA1, GPC5, CNGA1, TWF2, METTL18, LMX1A, KIF21A, TRPM3, GK5, C12orf60, ATPSCKMT, EHHADH, JUP, TEX35, ENSA, SCAF8, CNBD2, STAC, SPACA4, LARS2, SLC12A5, TPH2, BEND4, MYO7B, AMPH, C5orf22, FAM53B, PRIM2, POGK, CNTN4, GJB4, NAAA, LONP1, DOCK10, ACP3, YLPM1, BRF1, SYNE1, DYNC1LI2, IGSF11, ADGRL3, NCALD, TBXAS1, JAGN1, GALNT13, UACA, ACAA1, COX4I1, CCT5, PHIP, TRIM24, SLPI, UBE3B, HIBCH, AGO2, LRRC49, GRIK3, RGS7BP, PABIR2, ZP4, TTLL5, AQP5, CD53, GRXCR1, ANKRD33B, GOLIM4, MED9, UBXN8, STXBP1, ASIC1, ENTREP1, HDAC2, MTUS2, WARS1, MBD5, ANTXR1, ARMC9, UBA6, CCNB1IP1, RUFY3, FBXL20, TFB1M, AK9, RILPL2, OR2I1, ATP6V0A4, CEP83, COL4A4, HTRA3, SLC1A2, BTBD6, KCNS3, MANBAL, AP2A2, GPR158, PRUNE2, DDI1, GAL3ST2, NFKBIA, MAK, TMEM184C, ASCC3, EPS8, BTRC, CACNA1D, STAP1, RFX2, SDE2, PRR16, STARD5, EXT1, HCRTR2, SEMA3D, NYAP2, CAPN3, IZUMO1, HSD17B4, PEX1, VWA7, WLS, GABRB2, GAPDHS, MAP1B, PPP1R9A, DOCK2, SUGT1, FLNB, SPON1, YPEL2, PREP, ADGRD1, FHOD3, TNS2, CNBD1, CPNE5, PNPLA1, DMRT3, GLYATL3, CSMD2, RDX, CPXM2, SMIM33, EDIL3, TEAD1, RPRM, COX10, NCSTN, SGSM1, TEC, DPYD, SART3, TEP1, BCKDHB, EWSR1, GABRA4, AHCYL2, ARHGAP42, KLF11, MYD88, MTMR2, DTYMK, ATP11A, CCDC171, SLC9B2, PLAGL1, FSHR, PDIA5, MYO7A, MYH7B, NT5DC4, ZMAT3, HSPA1L, SUSD4, LSM2, DUS3L, PHF12, ABCC12, IGF2BP1, LYRM1, QKI, RGS17, HMCN1, ADAMTS16, ROCK2, KIAA1549L, CCDC81, SLC12A6, EFCAB8, LCA5, FRAS1, HPGDS, CEP112, H2AZ2, DRC3, ADD3, UNC13C, DTHD1, GRM7, HIPK3, PTPRD, ZMYND12, CDK12, LONP2, ATP10B, CDK19, AGBL1, AGPS, NCKAP5L, TGFBR2, TRIM9, SHFL, ZNF511, CADPS2, SLC66A3, KEL, MAP3K19, DDO, TTC23L, CNTNAP5, ALLC, AQP6, MMP20, PPARD, PHF20, MRPL45, CALCOCO1, HYDIN, RBPJ, TMEM139, SPHK2, DPP10, ASTN2, EIF3M, RAP1GDS1, NIBAN1, SKAP2, PHKB, COL4A3, DLX5, SIPA1L2, ZNF157, DBP, CREB3L2, RBM25, SEZ6, IFNLR1, ADARB2, SMCHD1, SYNPR, DDX39B, PIM1, PCSK5, LRGUK, GRIK2, NOP10, FCHO2, DDX19A, NAIF1, PLIN1, SYCP2L, GRK4, ZBBX, PDGFC, UBE2I, EPB41, JAK2, TBC1D16, RPGRIP1, UGT2A3, PDCD1LG2, ATPAF2, SRCIN1, STRIP2, MAFG, CCDC40, RMND5A, STX12, UTP15, ST3GAL2, MGST2, HSD11B1L, TFAP2C, PPM1H, OR4K13, MAST4, TLR9, AKR1D1, FRS3, ACBD3, NCOA5, THY1, LAPTM5, STING1, DRAXIN, EGFLAM, ANK3, ARIH1, COL13A1, DGKI, SHTN1, PRDM1, SCNN1G, BCAP29, ZNF175, RASL11B, TTC29, ZNF106, POLE, LRRC36, ARID1A, RASIP1, GRM1, AMHR2, AGAP1, PIK3AP1, TTLL11, MAP3K5, BNIP5, EFTUD2, ZFHX4, KRTAP15-1, STK4, TUBGCP2, SLC2A13, SEC24B, DLC1, WDR11, KIF25, SPEF2, SCAND1, GRAMD1B, COQ10B, TIAM2, PHC3, NOP14, CCBE1, FYB1, EMC8, SH3BP4, TICRR, DNAH11, GNA14, ATP4A, TTYH1, SH2D4A, GPR179, RET, DYNC2H1, SRGAP1, MAGI2, TRIM38, ZC2HC1A, VPS13C, ING5, COL11A2, SOX6, QSER1, LUC7L3, PYCR1, TCF15, RAPGEF5, CNGB3, FANCL, PRKG2, PSMA7, RYR3, GLIS3, MBTPS1, CCN2, CLGN, DHX8, MMP16, CKAP2L, MYO19, PLP1, ATP2B1, ASB2, F13A1, GNAT3, RIPK1, GRIN2B, FIG4, SYNDIG1, PFKP, MTX2, SACK1E, NCKAP5, ASB5, BMPER, STAT5A, EDRF1, SLC4A4, CARMIL1, VWA8, MTUS1, PRMT9, SMARCA2, ADAM22, SESN1, GRAMD2B, TRMT11, HECTD1, GPR160, LHPP, CAT, MEGF9, ARHGAP10, CPS1, GOLPH3, MCCD1, ART3, BLOC1S4, DCT, STAC2, FRY, ACIN1, RHOBTB1, PHLDB1, CHRD, OCRL, ABTB2, LRP6, FAM181A, FNDC1, PDSS2, ITGA8, HSPD1, S100A10, PARD3, COPA, C11orf71, NAXE, MPPED2, TRIO, ABCA13, SLC35F1, BRI3BP, CHST11, MICOS13, NPNT, RASL10A, PUM1, TCTA, USP38, BTD, SNX13, SELP, CASC3, DPYS, VEZT, LMTK2, STAT3, SHC4, PURB, IL17RE, RPL18, RASD1, FBXO36, TACC2, RTF2, ANKRA2, NTNG1, MEGF10, GASK1A, TMEM14C, PLEKHS1, RNASE10, LRRIQ3, TTC28, METTL24, MOSPD1, ESR1, CD109, SMC6, RBM48, VTI1A, HDGFL2, DNAH8, THAP4, PDE8A, RXRB, TMTC3, RORC, CDC40, PPCS, STIM2, GNA11, FOLH1, TRIM26, GAPVD1, MACIR, PEX7, NOAZFP, VWC2L, CERS3, ADAMTS17, FRMD4A, TGDS, ABLIM1, CASS4, KLHL29, KHDRBS2, CDH13, CEP57L1, GPR149, OSBP2, PROX2, VSNL1, REV3L, VRK2, UNC79, LIPC, SUV39H2, STARD3NL, LARP1, PARP2, ABTB3, ATG10, AVL9, XYLT1, NCAPG, TRIB2, FIRRM, ME3, RAB24, CLVS1, USH2A, SUMF1, AMTN, STXBP6, WT1, ARID5B, CLINT1, MYO1H, LENG8, ADAMTS18, PLXDC1, PPP1R12A, PDGFD, GRHL2, PPP2R5A, STRA8, PDCL2, FMN1, NUP43, MYO10, LRRIQ1, KIAA1328, TM9SF3, FAXDC2, PXMP2, CPQ, HARBI1, D2HGDH, SEMA3C, SH3D19, HOXC8, NUP107, ATP11C, TMEM185B, LHX5, PHF19, UGGT1, PPP1R8, SH2D6, LARP4B, WDR25, PXK, TK1, TRIM37, FTO, MSH2, PITX2, UHRF2, TRPM2, SNAPC1, ALG12, TMTC2, ASNS, SYNE2, GDI2, FUT1, TMEM131L, BORCS5, MLLT1, TADA1, AFMID, SUSD1, SETD7, KCTD10, TBX15, PARM1, SIRT7, RSU1, NECTIN1, ABCC11, CCDC30, KRT12, TAL1, CD79B, DCUN1D4, BRINP1, ADAMTS20, TRAPPC9, NR2C1, TNIK, ELOVL2, INHBA, ZNF691, PTPRQ, HDC, LIMCH1, GPR180, ALAS1, SEZ6L, CALN1, CTNNA3, GUCY2F, GMPS, TMPRSS12, TEK, PRICKLE2, ATOH8, CLDN20, PITPNB, CELSR2, ADAMTS2, PLCB1, YIPF4, NR1D1, ANKRD40, CWH43, SUCO, PLD5, TRDMT1, CNMD, ATP6V0A1, CDH18, ZNF277, CLSTN2, SYNE3, DPF3, WDR59, CLDN19, MTRR, FOXI1, LSM14B, KIF6, CENPC, RALB, ATP5MC2, CEP290, KIF7, ELP4, NKAIN1, NOL4L, PRKCQ, LTBP1, KCTD1, CBR3, CPM, CPED1, HOXC9, CNNM2, RBM3, CFAP157, PDE1C, SCML4, CDCP1, TSGA10, ADK, MFN1, CAAP1, GID4, PXT1, RNF121, MSANTD2, SLC4A7, ERC2, NAP1L5, FGD5, NUTM1, TRPS1, LGR5, PCYT1B, BACH2, RNF150, RTN4IP1, KRT8, GNAQ, LAMP2, NME8, MYADML2, PRKD1, TRMT6, MTPN, DTWD2, RASA1, DENND11, PRR14L, CDH24, SPOCK1, AQP1, FGD6, DAB1, KIAA1671, NEDD4, ZFPM2, PARP8, TANGO6, UBASH3B, SBSN, MSRB3, BNC2, DYNC1H1, KDM4C, CDC42SE2, PTGIS, STPG2, DISC1, ZNF407, ANGPTL6, CIT, ART4, MRRF, GPATCH4, ZNF248, BICC1, SCFD2, TSPAN19, TMEM117, CNOT6, PACC1, VPS13D, RAPGEF2, DCDC1, IL17RC, CDH6, NPEPPS, ECRG4, CASP2, HACE1, MBD3, SPATA45, SIPA1L3, RUNX1T1, PTPN22, GRID2, SCN11A, PLIN5, DGKB, IMMP1L, ADGRL4, MMAB, XKR7, BRAF, TECPR2, APH1B, MATN1, RSPO3, TMEM147, CLOCK, WDR13, TMEM220, UTP3, TEX15, ATG13, CYFIP2, SNTG2, ATR, NLK, LURAP1L, ZNF827, PLXNC1, TPR, POU6F1, ATRNL1, ADGRB3, SEMA6B, KRT20, ATG4B, COLGALT2, ZDHHC14, OR12D3, RAB3GAP1, UTRN, PARP12, PAX3, DNAAF11, PID1, ATG5, CATSPERD, TPK1, GAS2L1, MOXD1, CA11, CCNH, TMEM232, GNA15, GCK, CNTN5, EFNA5, VPS41, MSL1, ERMAP, RAB11FIP3, PLA2G4A, CDS1, SP1, UBC, TECRL, SEMA5A, ANKS1A, KSR2, MYO3A, GTSF1, SEPTIN6, TP63, RPF1, CPN1, DNAH3, HIF1A, HINT3, IQCM, CELSR1, FGFR2, PCNX2, KCNK1, DNMT3B, TMCO1, TPM1, SLC44A1, NME7, TRERF1, ST8SIA6, ARHGAP23, EPHA5, PGM2L1, PLS3, TNRC18, PGC, CAMK1G
Column: Data_Sheet_1.xlsx-Table_S13-Unnamed_1

Paper: PMC8355708 (part 2 of 2)
